Paper: PMC9917435 (part 2 of 2)
Gene lists read by software from the paper's tables and supplementary files (Rummagene). Names were converted to human gene symbols, whatever the organism studied; row order is not kept.

Column: elife-71235-supp1.xlsx-Supplementary_File_1f-Unnamed_10
Genes (1416): DYNC1LI1, CCND3, RIMOC1, LRRK2, RESF1, TMEM156, PAIP1, DAAM1, RECQL, CRISP2, BAZ1A, ARMC7, FAM114A1, IGHMBP2, SEC14L3, CHST13, LSS, WDR25, IGFBP3, SEMA4B, DRC4, DSTN, DLK2, CCNT1, KIF1B, CRELD2, SPMIP4, ITFG2, ACTR1B, WEE1, HIVEP3, EEF1AKMT2, ANK1, SDCBP, JPT1, PACSIN1, MLC1, NPIPB3, ZSWIM7, BCL9, MOAP1, ANKRD22, ELOVL7, ZNF613, PMM2, LCLAT1, RRAGD, PHF2, CSGALNACT1, NR2C1, PANK2, AEBP1, CXXC1, FAAH, GRK5, DHX36, STOX1, TCOF1, IARS1, MICOS13, RPL36, IFITM3, SKIL, ATP2A2, UBASH3A, EPB41L2, GALT, TATDN3, VEZT, ITPR2, HES6, GLUL, GMDS, NTPCR, SLC25A16, PSMD2, ASCC2, MCFD2, RAI14, MASTL, FPR1, MRPL45, DOP1B, CDC42, ODF2L, TRIM66, RSPRY1, SMPDL3A, ARHGAP42, RITA1, NUDT2, PIWIL2, ZNF143, ASB13, SRGAP1, STAT6, SLC35C1, UQCR10, TSKS, FAM220A, VIPR2, LTA4H, PRORP, LSG1, TMIE, DCTN5, FANCA, SURF1, ATOX1, ERFE, C12orf43, ME3, CSF1R, ZNF500, LURAP1L, LIPN, LAP3, S1PR3, CPSF2, ST6GAL1, LIAT1, DPY19L2, C8orf58, PPP1R21, TSPAN31, MRTO4, SLC28A3, UBE2H, FAM167B, OXCT1, CD48, MRPS10, TRIP4, AKIP1, LAMTOR1, SPATC1L, CNOT7, ZNF276, DEAF1, NT5C, SIRT4, PRMT2, EP400, AMPD3, NSL1, PTGS1, EEF1A1, SOCS6, PNMA8B, CACFD1, ALKBH1, SEC14L4, TMEM9B, ABCG1, AP5S1, MFN2, FHIP2B, TAP1, ACTR3B, MFGE8, UBXN2B, NELFB, EFHB, NECAB2, IFFO2, CENPQ, PPP3R1, MPHOSPH6, FCGR2B, CCRL2, CDCP1, ADAM28, GCN1, LPAR1, VAMP2, CDK18, TSEN34, LOXHD1, DCBLD1, ASGR2, UBOX5, PLEKHG1, TOR1B, FIRRM, PTGR1, KLHDC4, DNAJC18, PAM, ZMIZ2, MARCO, ENDOG, TFAP4, PRUNE1, BORCS5, ADAP1, NBPF14, BEGAIN, ZBED5, SASH1, VASP, CEP19, CLOCK, UST, RTN1, ARG1, STXBP5, TNFRSF1B, NHLRC3, CAST, SNRNP27, POLH, ITPK1, YEATS4, SRP54, PPP2R1B, ZFP36L1, IFT38, ANKRD36, ADAM19, UBL3, TMCC3, MED29, ZNF362, PDK1, TRIM33, CCL28, CHD3, COL4A3, MRPL19, TENT4A, SNX1, NLRC3, RIC3, HNRNPH3, SLC24A4, SYNPO2, LANCL2, VPS35L, RNF141, DDRGK1, PTCH1, TRAP1, ALG12, ATP1B3, ATF5, FKRP, SAMD4B, GCFC2, OSBP2, CTC1, SYTL2, L3HYPDH, ZNF444, TRAF3, GM2A, DKK3, DNAI3, CEBPG, LACTB, RAPGEF3, PPFIBP2, VNN2, MSRA, MBTPS1, ATP23, SLAMF7, PDE9A, AZI2, RNF144B, TRNT1, UNC5B, PIF1, TMEM158, ZBTB7C, BORCS6, ADM, FBXO31, VPS37A, TOP2A, METTL9, CDC7, TIMD4, GSDMB, HDGFL3, CTNNBIP1, TTC19, SELL, TMEM44, GPN3, ORAI1, DDX51, ZDHHC4, NINJ1, FGF2, FRS2, CENPB, L1TD1, NMRAL1, ZNF518B, TRABD, MXI1, ZC3H12A, SDHA, NUP35, SEC24D, METTL14, AKR1C1, GNL2, CYP4V2, PPIP5K2, FAM20C, CRIPT, CAMK2D, MTHFS, CDH13, IPO8, ADGRD1, C2CD5, NLRC4, SLC9B2, ARHGEF10, TFDP2, PIGM, STING1, TRPC6, TRIM39, SUCLG1, TMEM204, OSBPL3, TRIB2, CDR2, RPP25L, TPO, CFAP36, AFG3L2, SEC62, C19orf12, NOC3L, PIAS2, PCSK7, MACROH2A2, TMEM242, HEATR5B, IGFBP4, PPHLN1, WDR11, SLC25A29, TFF3, ABCC4, ZC3HC1, DNAAF5, FAM120AOS, CLCN7, FAM110A, BCL2L14, POLR3D, VRK3, TTC27, TRAPPC4, ESR1, SPPL3, HAPSTR1, CUL7, DENND2C, MRI1, TRMT44, HAVCR2, HACD1, SLC37A4, RSU1, C10orf88, CKS2, NAA60, SEC14L1, RAB3IP, TPPP, ADISSP, RNF185, KIFAP3, BTBD1, NME8, FKBP1A, TSTD3P, FAM177A1, TBC1D12, TRABD2A, AMIGO2, MCMBP, CAMKK2, ZNF318, MRPL58, SIGLEC11, PNPLA2, COL6A1, ATP6V1E1, ZDHHC2, TMEM121B, DHRS3, VENTX, RARA, MC1R, DUSP18, TRAPPC2L, SIRPB2, NMD3, RBP7, COL6A2, DBNDD1, DAB1, PEPD, TMEM80, YBEY, SFMBT2, L3MBTL3, IRAG1, MIF4GD, PCLAF, TNFRSF11A, POLR1A, CENPP, PRDM5, NENF, EIF4G1, PIGX, COPS3, INAFM1, CR1L, GTF3A, ANK3, MFSD8, ARRDC4, MAFB, RAD1, RGS10, SLC71A2, SFXN4, RNF166, ERCC8, INPP5A, DTHD1, ARPC3, SESTD1, NSUN2, RRBP1, WDHD1, TMEM252, BDH2, USP53, RBM19, KCTD12, KLC3, NUCKS1, COL5A1, MRM2, KCNK17, AK2, GNAS, AMPH, VOPP1, NUP85, NEBL, UCKL1, MOB2, FBXO34, GPR135, MAP10, C1orf115, TRIM27, ETAA1, CCPG1, ATP9B, FCRLA, BAMBI, CCR3, EOGT, HLA-E, METTL18, PEX14, POP7, NEFH, DCAF12, PCYOX1L, UFM1, LGALS3, CHMP1A, ZFAND2A, RCVRN, IKZF5, TPM1, BUD13, MAP1LC3B, PCBD1, PFKP, PSMB8, DCP1B, ZDHHC14, SNX22, MYT1L, ARL4C, ZC2HC1A, NAA38, BFSP1, RAPGEFL1, HECW2, LYZ, PTPRC, RNASEK, ERP27, DEF8, PRKD1, RGMB, ERAP2, MCOLN2, LZIC, CARHSP1, CD226, SEC23IP, HORMAD1, HCLS1, ADAMTSL4, PLEKHA1, USP3, ACOT1, KLHL30, APH1B, TMEM200A, FURIN, C21orf58, UBE2E2, MTHFSD, RPL15, AP3B1, POLR1F, GLRX3, A3GALT2, PGM5, SURF2, GOLGB1, RNF216, ANKRD34B, UBE2I, USP15, GPD2, SFI1, HMCES, KRT72, KCNJ10, TMEM60, MAN1A1, LPL, DPYD, ALOX15B, RAC1, GALNT4, OPRL1, RUNX2, GDI2, TXNRD1, RSPH10B, SEC11A, TMEM63C, BAIAP3, GSDME, ZRANB1, DNAJB5, TAGLN, RUFY2, WWOX, SLC16A3, KLHDC9, RNLS, OSGIN1, USP44, TLR2, TJAP1, STK39, PPTC7, QPCT, PHOSPHO2, TAP2, CCT8, DFFA, MYOM2, ADAMTS17, RAP1GAP, GALNS, SIDT2, FIGNL1, NTAQ1, EPSTI1, DOC2B, SOD1, FLT1, KCTD2, TRAF6, AKR1C3, FIS1, HRAS, GNLY, CCL23, HLA-DQA1, LAPTM4B, DAPP1, PIP5K1B, AKAP7, NUDT18, SUSD3, ME2, USP7, KYNU, SHMT2, IRF2BP2, HSBP1, EIF2AK1, UBR4, INSIG1, LINGO2, TCN2, PTPN1, SIRPB1, FOXQ1, PLTP, HLA-DOA, AHI1, ULK1, SULT1B1, CASQ1, PIK3IP1, PLEK, PILRB, DDX60L, PLEKHO2, PRKD2, MICU3, TCERG1, UBE4B, VSTM1, MIMS1, KLC1, GSR, PCM1, SIPA1L2, CTNNA1, STK32C, MSR1, PTPRM, FFAR4, NCOA5, C1QA, STK33, SPATA2L, GK5, NHSL3, ELOA, BCAT1, TSPAN2, HLA-DMB, COG1, P2RX4, MAP3K20, PPDPF, DPYSL4, IFNL1, CCDC69, MAP6D1, ZBED4, CLEC7A, TMEM88, MED19, PSMA6, KL, SRD5A3, SNX29, HSPA8, JAG1, VIT, INPPL1, UFSP1, PSMB9, ATP1A4, SYCP2L, FCGR2C, GPR141, PDE4D, RPS12, TBXAS1, MAPK1IP1L, PEX6, HP, PIM3, BIRC7, CNOT12, NNT, RPL30, LRRFIP1, CRACR2B, KTN1, HPCAL4, HERPUD2, TFB1M, IRF6, SECISBP2, APRT, TBC1D3F, DNAJB6, SDCBP2, SEMA4D, FOLR3, PEG10, CEP135, NEDD4L, RBBP4, DNAJC25, HELLS, TYSND1, IFITM2, GLCCI1, MTFP1, FPR3, SPARC, FGD4, PISD, MMP9, ATP1B1, SRGN, USP48, TOM1, CLPB, VNN1, PMS2, TMEM192, ESPNL, FCER1G, CCDC154, TEX29, TRIM68, PTP4A1, PUS1, NRF1, CLEC4F, CWF19L2, TRIM58, FHL3, CASC3, CD207, RBM44, ALPK3, VPS9D1, SLC35E3, RETSAT, GSTZ1, NDUFAF7, SPRTN, IRF7, LILRA6, ZFP57, ABO, ATP6V1E2, ECPAS, SPIB, RSL24D1, ROGDI, TNNC2, TPM2, COQ5, EXOC3, ZNF287, AVEN, SAMD4A, KLHDC10, GTPBP4, ACADS, GOLIM4, NEK7, ANKRD12, CRTAM, ABRACL, NUDCD3, FAM177B, SUCLG2, CCR5, MRS2, TNFSF12, DNAAF1, ACSF3, ACOT4, BYSL, NFATC1, PROSER1, MX1, LRRC56, MSH2, CEBPZ, PKP3, PPP2R3C, ASAH1, IGSF8, EIF2AK2, ADARB2, SLC9A3, PPA2, P2RX7, DUSP16, KRT1, CAPG, C12orf76, GSKIP, ASB1, TDG, LONP1, HSPG2, IKZF1, TMC4, OAF, IMMT, D2HGDH, PM20D2, PTDSS2, PHF11, B4GALNT4, BCL2L13, CCZ1B, HTRA1, AIFM2, TBCK, SPRYD3, NFKBIA, OAS2, PTPRB, DAGLB, PAM16, EIF4EBP2, OCM, CCR2, KLRC3, UBAP1, SLC66A3, CMTM7, NDST1, KCTD15, MRPS7, GAA, ASPDH, METTL5, PABPN1L, OPA1, OAS3, AMDHD1, EEF1AKMT3, REEP4, MTIF3, IL7R, RAB3GAP2, KCNAB3, TIAM2, ATL2, SUN1, NUMB, PLCL2, TMTC1, ANKDD1A, MFAP3L, DNAAF10, XPNPEP1, NDUFA12, SLC1A4, CSMD1, PPP2R5A, MYCBP2, BICD1, ARNT, DNA2, SEMA5A, PRKRA, NCOR2, PHIP, SLX4, PDGFC, TNFRSF8, ST8SIA6, DCAF4, PHYH, TPSD1, WARS1, KLHL42, BID, INPP5B, ACP6, SPTLC2, BPNT1, PUS7, BRK1, RANGRF, SACM1L, SCLY, PPL, MED4, KNOP1, FAM131A, MTFMT, SERPING1, GPR180, RARS1, WDR19, TM6SF1, ZFP69, TRERF1, ANO9, CNOT2, KAT2B, SACK1A, BBC3, ANAPC5, ACTA2, RPAP3, GATB, GLRX5, C9orf78, CYBRD1, S100B, FBLL1, CCDC146, CCDC141, RALBP1, ARHGEF7, METAP2, UTP25, CCDC6, CD55, RASL11A, B3GALNT1, ACOX3, TRIM24, PAQR8, PNRC1, GCH1, CCZ1, ADD3, ZCCHC2, GOLPH3L, PON2, RBM11, LZTFL1, MFF, KIAA0040, NUAK2, HLA-DQA2, EXOC2, ABCF3, RETREG1, SEC61A2, PDCD6, ST8SIA1, NRG1, HLA-F, NUP37, TTC23L, CCR9, BCL10, CLDN5, SLC9A9, GSAP, DNAH6, PDLIM1, AKR1C2, BICD2, TSPAN9, NT5DC3, AGFG1, CPNE8, FAH, PRXL2B, MSH3, FSTL1, TSLIG1, ADCK1, HLA-DRB1, EIF5, BRSK2, BLTP3A, LRFN1, RNF152, ITIH4, ANO6, RASSF7, TSHZ3, HTATIP2, POLR3E, SNRPF, LHPP, MON1B, FRS3, THBS1, CUBN, HSD17B12, SURF6, TMEM106C, RTTN, ANKRD55, OASL, ZDHHC11B, PHTF2, CCDC93, LPIN1, PPP5C, GPR146, OTUD3, TMEM273, FCRLB, WIPI2, ABAT, MLEC, LMNTD2, NUP107, RNF175, NUDT7, FCGR3B, POLM, HSPA12B, MMP8, ABCC5, YBX3, IFITM1, ZNF649, ERAP1, MRPL21, CCDC127, MINAR1, BNC2, RABL3, DEPDC5, KIF26A, SIGLEC5, SGPL1, MUC20, XXYLT1, RDM1, SFRP2, GPR160, TAFA2, C1D, MEGF6, MFHAS1, SIGIRR, WLS, TPSAB1, KCNQ5, PLOD1, OGFRL1, H2BC5, NSMAF, MED20, TIMM10, DIP2A, BRD1, RHOBTB1, PKDREJ, MAP3K7CL, CD244, SF3A1, SAYSD1, CSNK1G1, ZSCAN2, SEC23B, ANG, EPB41L4A, RFPL2, PAFAH1B2, LRRC1, MAN2A1, EPRS1, OAS1, TPSB2, TPP2, CMC1, CTSK, PLXDC2, NMB, EXOC8, HAL, WDR4, SNIP1, AP3S2, CD40, TMEM131L, CDHR1, EIF4ENIF1, TMEM41B, NSFL1C, PHF14, FLVCR2, FNBP1, ZNF592, LARS1, NUDT14, STON1, NDUFA3, LRCH4, BRD2, HNRNPF, NUDT6, SLC35F2, CHPT1, CBR1, SWAP70, SH3YL1, LRRC2, PHC2, PCED1B, PAPLN, BBS12, SMARCE1, SAR1A, NRROS, STEAP3, JKAMP, C1orf74, ZNF385D, INTS15, ZCCHC14, PANK3, PRKCB, CLDN20, INSIG2, ACCS, MACIR, DNM1L, CR1, PPIE, NFIL3, SLC19A2, UPK3B, NRAS, RPS14, PTPRN2, ZNF853, IFT54, CALHM6, PSEN1, PACC1, FGL2, FBXO32, KCNMB4, POLR1D, LMNB1, MYOF, CASTOR1, IL11RA, NET1, FTCD, STAMBPL1, DNAAF9, MTHFR, RPL13, POC1B, RXYLT1, ZNF641, PSD3, GMEB2, GMFG, SIGMAR1, VDR, ARLN, OXCT2, NAT1, TESPA1, COXFA4, RBPMS2, TMPPE, PBLD, TINCR, ZNF432, IQCB1, FPR2, UBN1, HNF1A, COG2, IPPK, STAG3, THRA, YIPF3, CTPS1, SLC36A1, DDX60, CARD19, TMPRSS3, TBC1D32, SPX, MRPS35, DGLUCY, UNC119B, SVBP, HLA-DRB5, NOP53, NEDD4, TCF25, EID3, GADD45G, PXDN, NUDT16L1, GUCA1B, APC, HLA-DOB, EPHB4, CRY2, PIGN, KLF5, C15orf40, CDH26, SAMD3, BORA, PITPNC1, ENTPD4, PPOX, EPAS1, CD59, C1QB, ABLIM3, DUSP8, DRD4, SORCS2, PTMA, RRM2B, NCALD, RSBN1L, TAF1C, LNX2, NLRP12, PJA2, SPIRE2, BLM, TACSTD2, TOMM40L, HSDL1, USP45, LYVE1, GJB6, CYTH3, HDAC7, SPATA6, HLA-A, NCSTN, SEC14L5, GRID2IP, ENDOU, KIAA2013, TRIM64B, DIS3, SSRP1, GRB10, MTUS1, USP12, CAMK1D, ALG1L2, ILKAP, RAB7A, S100PBP, MSH6, MMUT, TMSB10, DISP1, TNIP1, PUS7L, TRIM10, SELENOW, RGS6, FGD3, SLC37A1, PTK6, SLAIN1, CBR3, CEP164, PTX4, GPR107, ANXA6, SGK1, FCRL5, TSPAN15, KDELR2, TAF1A, ATOH8, RAB5A, ATXN3, NDUFV3, RPH3A, MCTP1, ZNF831, MMP28, ACOT11, CARMIL1, TGFBR3, SPG7, RPH3AL, OSCAR, TP53I11, ESYT2, DOK6, CITED4, BOK, PYROXD1, PTPN12, EXOC1, SNW1, NCKAP1, OMA1, AP3B2, DSTYK, PCNX2, ZNF616, DENND5A, CBR4, POMT2, CSNK1D, MEAF6, NKX6-3, STMN3, WDR73, COL26A1, EEF1A2, CHST15, FSCN1, TUFM, PGBD5, ITK, RCBTB1, DTX2, HLA-G, HIF1A, NEDD9, MCRIP1, PKIA, CDC25B, BLZF1, F5, RNH1, CDK10, FLVCR1, MCOLN3, CLN5, CPNE7, NOL8, SPOUT1, SIGLEC16, SULF2, DGCR2, GOLT1B, CD151, LNPEP, XYLT1, MRPL36, CCR1, SCAP, PEA15, SIGLEC14, SNX21, AFDN, C10orf105, PPIB, FUCA1, PIDD1, DCXR, TANK, KIF16B, ZNF577, LDLRAD3, IQGAP1, IFTAP, MTRR, MGRN1, C11orf21, GOLGA7, SSNA1, ASCC3, PLBD1, PRDM8, ABHD18, RELCH, SLC48A1, ALKBH8, CD86, ARL16, LINS1, NAGPA, SLC18B1, ZDHHC17, CLCN6, FES, CBS, FAM241B, MAD1L1, CXCR6, FGD6, REEP1, DUSP12, LONRF1, ASAP1, TRAF3IP3, GNPTG, NME7, MCM3AP, BATF3, HLA-DQB1, CCSER2, TRIT1, SETD4, KLHL5, OAT, DCTD, CABP5, PRDX3, GLS, BICRA, UBE2F, FASTKD1, PIGH, SCYL3

Column: elife-71235-supp1.xlsx-Supplementary_File_1g-Unnamed_7
Genes (31): MAL, B3GALT2, SLAMF1, DPP4, CYP2E1, PCED1B, KLRB1, CYTH3, LEF1, SYTL2, COLQ, KDSR, CAMTA1, CYB561, TMEM171, ABCB1, SLC4A10, SESN1, CAPN12, LTK, PHACTR2, RORC, GZMK, ITK, EPHX2, TBC1D31, PRSS35, ELOVL4, TBC1D4, AUTS2, AGAP1

Column: elife-71235-supp1.xlsx-Supplementary_File_1g-Unnamed_8
Genes (32): PRSS35, TBC1D4, CYB561, AGAP1, EPHX2, DPP4, RORC, B3GALT2, CYTH3, TMEM171, SLAMF1, ITK, CAMTA1, SESN1, PHACTR2, TBC1D31, CAPN12, SPON1, SYTL2, AUTS2, LTK, PCED1B, MAL, CYP2E1, SLC4A10, ABCB1, ELOVL4, COLQ, GZMK, KLRB1, LEF1, KDSR

Column: elife-71235-supp1.xlsx-Supplementary_File_1k-Unnamed_7
Genes (338): BHLHE40, RNF2, HCFC1, SMARCA4, RB1, E2F7, ATF4, ZNF134, MTA3, STAT5B, STAT1, ZNF584, ZFP1, HMGN3, VEZF1, PML, CBX5, MNT, ZBTB17, CHAMP1, RFX5, GABPA, ZSCAN29, TAF1, MEIS2, HES2, HDGF, ZNF84, CBX3, TBPL1, MTA2, TBX21, NR2C2, SPI1, IKZF2, STAT5A, ZBTB12, ZNF75A, ILF3, ZNF76, LEF1, ELF1, ELK3, CEBPB, TRIM24, ATF3, NFATC1, EP300, ETV6, KDM4B, KLF13, NFIX, ETS1, GATAD2B, ZFP36, IRF2, ZHX1, GTF2I, TAF9B, ETV5, ATF1, ZNF395, HOMEZ, ARHGAP35, NBN, IRF4, THAP12, ZMIZ1, BRD4, CREM, SMARCE1, NR2F6, MAX, ZBTB5, NFRKB, FOS, ZNF41, CUX1, FOXA3, ASH2L, SKIL, HDAC2, SMARCB1, NFATC3, ZBED1, GATAD2A, KLF16, TBP, HMBOX1, RUNX3, POLR2G, RXRA, MGA, E2F6, MAFF, PYGO2, ZNF592, RAD51, MTA1, MXI1, ATF7, CTBP1, TAL1, ZEB1, JUND, KDM1A, MAFK, ID3, PKNOX1, SUZ12, TRIM22, RELB, ZNF766, ZNF639, DDX20, HNRNPLL, ZNF143, TCF7, ZNF24, TSHZ1, HDAC3, MEF2D, SP1, BATF, ERF, AFF1, ARID1B, RUNX1, TRIM28, CBFB, USF1, POU2F2, MCM7, ZBTB40, L3MBTL2, ARID2, SIRT6, CBX8, DDIT3, ZNF174, MAFG, ZNF407, CHD4, GMEB1, EZH2, ZNF583, RBBP5, FOSL1, HLTF, TBX18, NCOR1, CHD2, ZNF165, ZNF257, EMSY, BCLAF1, ZNF318, GTF2E2, ZNF830, ELF4, ZNF324, EP400, SRF, ZNF57, ZNF281, ZNF12, BCOR, ARID3A, E2F1, E2F8, SMC3, USF2, CCNT2, BCL6, SMAD1, MYNN, GATA3, SIN3A, TCF12, IKZF1, POLR2A, SMARCA5, ZFX, NFE2, ZNF83, NCOA2, JUNB, CBFA2T2, CGGBP1, PAX8, ZSCAN32, ZBTB11, SMAD5, ZNF282, BCL11A, RBFOX2, ZNF7, TRIM25, ZNF175, BMI1, ESRRA, NONO, DPF2, E2F3, ZBTB33, ZNF215, PHB2, CHD1, EHMT2, ZNF512, RLF, SMAD3, ZNF239, REST, TFE3, IRF1, XRCC5, GATA2, NR2F1, JUN, SHOX2, RBM22, RBM39, RREB1, CEBPG, NFIC, MAZ, NR2F2, HEY1, HDAC1, ETV1, LARP7, NFE2L2, ARNT, FOXM1, ZNF589, CREB3L1, FOSL2, HES1, CBFA2T3, ZNF384, ATF2, THRAP3, MBD2, NCOA1, ZNF700, EBF1, EED, PRDM10, CTCF, KLF6, TBL1XR1, ZMYM3, ZNF696, SMARCC2, NFYB, TF, ZNF148, CC2D1A, GATA1, NRF1, ZNF274, TFDP1, DEAF1, E2F5, TARDBP, PAX5, RBM25, ZBTB9, ZEB2, SREBF1, CAVIN1, CREB1, MLLT1, ELK1, ZNF319, MYC, ZNF146, ZNF507, SMAD4, ZKSCAN1, NCOA4, YY1, ZNF311, TOE1, GABPB1, POLR2H, PHF21A, NR2C1, NR4A1, BRD9, ZNF561, KHSRP, ZKSCAN8, ADNP, KAT2B, FOXJ2, NR3C1, SOX6, FOXK2, MEF2B, BDP1, TEAD2, ELF2, STAG1, TCFL5, ZNF79, TRIP13, MITF, ZNF217, ZNF184, ZC3H8, SETDB1, ZNF444, NFYA, RAD21, E4F1, RFX1, TEAD1, UBTF, NUFIP1, PBX2, PTTG1, RCOR1, BCL3, EGR1, MEF2A, ZNF316, ZNF197, HDAC8, ZNF644, TEAD4, GTF2F1, NFXL1, TCF3, CTCFL, HIVEP1, NEUROD1

Column: elife-71235-supp1.xlsx-Supplementary_File_1l-Unnamed_6
Genes (14): NR4A1, VEZF1, CEBPB, ATF2, ETS1, BATF, KLF6, MAZ, TF, ZNF41, FOXM1, ZNF76, ELF1, ETV5
